Paper: PMC10861209
Gene lists read by software from the paper's tables and supplementary files (Rummagene). Names were converted to human gene symbols, whatever the organism studied; row order is not kept.

Column: ACEL-23-e14036-s002.pdf-7-Gene
Genes (19): ACTA2, ACTB, ACTG2, ACTN2, IL1B, MYH11, ORAI1, PIEZO1, PIEZO2, PKD2, RAC1, STIM1, TAGLN, TCEAL1, TNF, TRPC1, TRPC4, TRPC6, TRPV4
